Paper: PMC10771623
Source: Rummagene, which extracts columns of genes from supplementary tables. Genes are given as human symbols even where the study used another organism, and not in the table's order.

Column: DataSheet_1.csv--cis_eqtl_GeneSymbol
Caption: SNP regulatory effects which were integrated with cis-eQTL data in the eQTLGen database (see **Supplementary Tables S4**)  Lists of target genes of ukb-d-30640_raw data  Click here for additional data file
Genes (65): DUS2, B3GNT9, NFATC3, ZFP90, DPEP3, TRPS1, BEST1, CSTPP1, FTH1, C1QTNF4, PLTP, CMIP, NIPSNAP3A, PLA2G15, FADS1, HERPUD1, DDX28, MT1F, DDB2, NLRC5, MINDY2, SYS1, ACD, MYOF, MYRF, MADD, TNNC2, TRADD, MT2A, LIPC, ACP2, RPL17, NR1H3, NUP93, MT1E, TMEM258, PSMC3, CARMIL2, PSKH1, ELMO3, SLC12A3, CETP, ATP6V0D1, ARFGAP2, FADS2, MYBPC3, FHOD1, GFOD2, SLC7A6, PTPRJ, DPEP2, TSNAXIP1, CPNE2, PARD6A, PRMT7, ZDHHC1, LCAT, MT1X, ADAM10, FFAR4, MMP9, RIPOR1, LPL, C16orf86, BBS2

Column: DataSheet_4.csv--cis_eqtl_GeneSymbol
Caption: were integrated with cis-eQTL data in the eQTLGen database (see Supplementary Tables S4 - **S7**)  Click here for additional data file
Genes (144): SLC61A1, SAT2, SHARPIN, CDC16, TMEM70, GIT1, GSTM3, CWF19L1, HSPA4, DDX56, TNFSF13, PPP6R2, WDPCP, FAM24B, PLEC, MPI, TMEM120A, ZMIZ2, ZP3, PARP10, TSPAN16, GRINA, RHBDD2, CMTM6, LY96, CCDC159, MKRN2, CSK, CD68, EPOR, ULK3, POR, ATP5MC2, COX16, TRIM6, NRBP1, MAF1, PSMG1, TMEM255B, GET1, SCAMP2, TTC9, CACYBP, PCNX1, ABCC2, PHLPP2, KIAA0040, NCK1, RAB34, EPPK1, TMED4, C10orf88, GPN1, RBM47, MTARC1, MSL2, SLC22A5, TMEM205, PANX2, ABHD15, TNFSF12, ADM2, SLC12A3, PCCB, BLMH, CETP, STAG1, ATP1B2, ATRAID, CERT1, PLXNB2, HMGCR, NRBP2, PSRC1, SYN2, ZNF513, PROCA1, TARBP2, CCDC92, USP40, BMPR2, INSIG2, DOCK6, TRIM5, POLM, TP53, HERPUD1, STYXL1, POMZP3, UBQLNL, SPATC1, NUFIP2, EIF2B1, FAM219B, AMIGO1, WDR97, LPL, ZNF664, PPM1G, IST1, SYNJ2BP, PRR13, HIP1, RNF146, HMGN1, NOP58, KRTCAP3, GAS6, PPP2R3A, FAM117B, HK1, SLC22A4, MT1X, HSPB1, SNX17, SHROOM1, NUDCD3, PSTK, MAP3K12, PCOLCE2, GSTM4, GSTM1, NLRC5, NT5DC1, SLC5A6, POC5, ARSA, COX5A, SP1, OTX1, ELAPOR1, UPK3B, EIF2B4, TRPS1, CALHM6, PAQR9, SCO2, ICA1L, COL10A1, DENND6B, DYNC1LI1, RABGAP1L, SERTAD2, NLGN2

Column: DataSheet_2.csv--cis_eqtl_GeneSymbol
Caption: Click here for additional data file
Genes (32): ICAM1, CERT1, TCTN2, TMEM205, GSTM4, PSRC1, SMAD1, GSTM1, S1PR5, SMARCA4, GALNT2, ATP6V0A2, IL20RB, TRIM6, SLC44A2, PRKCSH, PCCB, AMIGO1, LDAH, SLC35G2, HMGCR, UBQLNL, NCK1, POC5, LPL, ELAPOR1, GSTM3, EIF2B1, RPL17, TRIM5, ZNF664, CCDC92

Column: DataSheet_3.csv--cis_eqtl_GeneSymbol
Caption: Click here for additional data file
Genes (34): AMIGO1, GSTM3, UBXN2B, PHETA1, SH2B3, MYRF, LIPC, TRAFD1, NAA25, ADAM10, GSTM1, NSMAF, HECTD4, TMEM116, FADS1, PSRC1, ELAPOR1, ALDH2, MT1F, BEST1, ACAD10, NIPSNAP3A, IGF2R, HVCN1, HERPUD1, FADS2, TTC39B, SOD2, TMEM258, CETP, FTH1, C1orf115, TCTN1, GSTM4
